Paper: PMC12605254
Gene lists read by software from the paper's tables and supplementary files (Rummagene). Names were converted to human gene symbols, whatever the organism studied; row order is not kept.

Column: fpsyg-16-1668925.nxml-Table_3-Code
Genes (6): C3 C6 C7 C2 C4A C5
